Paper: PMC9691887
Gene lists read by software from the paper's tables and supplementary files (Rummagene). Names were converted to human gene symbols, whatever the organism studied; row order is not kept.

Column: Table3.csv--Metagene
Caption: Click here for additional data file
Genes (767): ABAT, ABCA1, ABCB1, ABCD1, ABHD3, ABTB1, ACADM, ACAP1, ACP5, ACTG1, ACTN4, ACTR3, ADA2, ADAM12, ADAM28, ADAM8, ADAMTS12, ADAMTS3, ADCY9, ADGRE1, ADGRE3, ADRM1, AHCYL1, AHCYL2, AHNAK, AHSA1, AICDA, AIF1, AIM2, AKNA, AKR7A3, AKT3, ALCAM, ALDH1A2, ALDH3A2, ALDH9A1, ALOX15, AMPD2, AMT, ANK1, ANKRD22, ANXA5, APOBEC3A, APOL3, AQP3, AQP9, ARHGAP10, ARHGAP15, ARHGAP25, ARL1, ASB2, ASGR1, ASGR2, ATIC, ATM, ATP10D, ATP5F1A, ATP5F1B, ATP5MG, ATP6V1A, ATP6V1B2, AXL, B3GALNT1, B3GALT2, B3GAT1, BACH2, BASP1, BBS12, BCL11B, BCL2, BCL2L1, BCL6, BIRC3, BIRC5, BLK, BMI1, BRIP1, BST1, BST2, BTN2A2, BTN3A2, BTNL8, BZW2, C1GALT1C1, C1QB, C1QC, C1orf162, C1orf54, C2CD4A, C2CD4B, C3AR1, C5AR2, C5orf15, CA2, CALD1, CAMTA1, CAPG, CAPZA1, CARD8, CASP3, CASP5, CASQ1, CAVIN2, CBX6, CCDC88A, CCL1, CCL13, CCL14, CCL18, CCL20, CCL21, CCL23, CCL26, CCL3L1, CCL3L3, CCL4, CCL5, CCNA1, CCNA2, CCNB1, CCR2, CCR5, CCR7, CCR9, CCT6B, CD101, CD109, CD14, CD151, CD160, CD180, CD19, CD1D, CD2, CD200, CD207, CD209, CD22, CD27, CD300E, CD300LB, CD300LF, CD302, CD33, CD36, CD37, CD38, CD3D, CD3E, CD3G, CD4, CD40, CD47, CD48, CD52, CD53, CD55, CD59, CD6, CD63, CD68, CD69, CD7, CD70, CD72, CD79B, CD83, CD84, CD86, CD8A, CD96, CDA, CDC25C, CDC5L, CDC7, CDH2, CDH3, CDHR1, CDK5, CDK5R1, CDKN3, CEACAM3, CEACAM8, CEBPA, CENPF, CETN3, CFHR3, CFL1, CFLAR, CFP, CHRM3, CHST12, CHST15, CLCN5, CLEC10A, CLEC17A, CLEC1A, CLEC4A, CLEC4C, CLEC5A, CLEC7A, CLEC9A, CLIC2, CLIC3, CLTB, CMA1, CMKLR1, CNPY3, CNPY4, CNR1, CNR2, COL23A1, COL4A1, COL4A4, COL5A3, COX7A2L, CPA3, CPM, CR2, CREB1, CREB3L4, CREB5, CRTAM, CRTC2, CRTC3, CRYBB1, CSE1L, CSF1, CSF1R, CSF2, CSF2RA, CSF3R, CSNK2A2, CSRP2, CSTA, CSTB, CTBS, CTPS1, CTSD, CTSG, CTSS, CTSZ, CXCL1, CXCR1, CXCR2, CXCR4, CXCR6, CYBB, CYLD, CYP27A1, CYP27B1, CYRIA, CYTH1, DAB1, DAB2, DACH1, DAPK1, DAPK2, DAPP1, DARS1, DAXX, DAZAP2, DBNL, DCAF12, DDX17, DDX55, DEPDC5, DGKH, DHFR, DLC1, DLEU7, DLL4, DNAJC12, DOC2B, DOCK9, DPP4, DPYD, DRC2, DUSP14, DUSP2, DUSP6, DYNLL1, DYRK2, EGR3, EIF1, EIF3M, EIF4A1, ELMO2, ELMOD3, EMP1, EMP3, ENC1, ENG, ENPP1, ENTPD5, ERBB3, ESCO2, ETS1, EVI5, EXO1, EXOC6, EXOSC9, EZH2, F11R, F12, F13A1, FABP1, FABP5, FADD, FASLG, FBXO30, FCAR, FCER1A, FCER1G, FCGR1A, FCGR2A, FCGR2B, FCGR2C, FCGR3A, FCGR3B, FCN1, FCRL1, FCRL2, FCRL3, FCRL4, FCRL5, FCRL6, FCRLA, FERMT3, FES, FFAR2, FGF18, FGF2, FGF7, FKBP4, FLT3LG, FN1, FOSB, FOSL1, FOXP3, FPR1, FPR2, FRAT2, FRMD4A, FST, FSTL1, FTL, FUCA1, FURIN, FUT4, FUT5, FYN, FZD2, FZR1, GAB3, GABARAP, GASK1B, GATA2, GATA3, GATM, GBP3, GDE1, GEMIN6, GFPT2, GIPR, GLIPR1, GLS2, GLUD1, GM2A, GMPR, GNAI1, GNG7, GNLY, GPR137B, GPR18, GPR183, GPR25, GPR27, GPR65, GPRC5C, GPSM3, GPT2, GPX1, GRB2, GREM2, GRIN1, GSS, GSTA4, GUSB, GZMA, GZMH, GZMK, GZMM, HAL, HAPLN3, HAVCR1, HDAC9, HDC, HDGFL2, HELLS, HEY1, HIGD1A, HIVEP2, HK3, HLA-DMB, HLA-DOB, HLA-DPA1, HLA-DPB1, HLA-DQA1, HLA-DQA2, HLA-E, HNMT, HOXA1, HRH1, HS2ST1, HS3ST1, HSD11B1, HSPA4, HSPA6, HSPB6, HTR2B, HUNK, HVCN1, IARS1, ICAM2, ICAM3, IDH3A, IFI16, IFITM2, IFT80, IGF1, IGF2, IGFBP5, IGSF6, IKZF1, IL10RB, IL12A, IL17A, IL17C, IL17F, IL17RA, IL17RC, IL17RE, IL18BP, IL1RN, IL21R, IL23A, IL26, IL2RB, IL32, IL34, IL3RA, IL4R, IL5RA, ILDR1, INKA2, INPP5F, IRAG2, IRF1, ISM2, ITGA2B, ITGA4, ITGA9, ITGAL, ITGAM, ITGB1, ITGB2, ITGB4, ITIH2, ITK, IVNS1ABP, KANK2, KDM4C, KIF11, KIR2DL1, KIR2DL2, KIR2DL3, KIR2DS1, KIR2DS2, KIR2DS4, KIR2DS5, KIR3DL1, KIR3DL2, KIRREL3, KLF5, KLHL21, KLHL7, KLRC1, KLRF1, KLRG1, KNTC1, KRT23, KRT80, KRT86, L1CAM, LAIR2, LAMC1, LAMP2, LAMP3, LCK, LCORL, LDB3, LGALS1, LGMN, LILRA5, LILRB5, LIME1, LIPA, LMNB1, LONRF3, LRP1, LRRC32, LRRC42, LSP1, LST1, LTC4S, LTK, MAGED1, MAK, MAN1B1, MAPK7, MARCKSL1, MARCO, MBP, MC5R, MDH1, METRNL, METTL21A, MFAP3L, MGAM, MICA, MICAL3, MICB, MINPP1, MLST8, MMD, MMP12, MMP15, MMP25, MNDA, MOCOS, MPL, MPZL1, MRC1, MS4A1, MS4A2, MS4A6A, MSRB1, MYC, MYL6B, NAA16, NCAM1, NCF1, NCOA4, NCR1, NCR2, NDUFB9, NEFL, NFATC2IP, NFKBIA, NIBAN3, NKG7, NME8, NOL11, NOS2, NOTCH3, NPL, NR4A3, NRP1, NRP2, NTRK1, NUCB2, NUF2, OFD1, OGT, OSBPL1A, P2RX5, P2RY10, P2RY14, PARVG, PDCD1, PDCD1LG2, PDCD6, PDE4B, PDE6C, PDGFRL, PDIA4, PDPN, PELO, PGGHG, PHLDA1, PHRF1, PIK3IP1, PILRA, PKD2L2, PKM, PLA2G4A, PLAU, PLEK, PNOC, PNPLA6, PORCN, PQBP1, PRC1, PRDX1, PROK2, PRSS23, PSAP, PSAT1, PSMC4, PTGDR2, PTGER2, PTGES2, PTGIR, PTGS1, PTGS2, PTRH2, RAB1A, RAB27B, RAB38, RAE1, RAET1E, RALB, RARA, RBMS3, RCSD1, RDX, REPS1, RETNLB, RETREG1, RGS1, RGS16, RHOA, RNASE2, RNASE3, RNF125, RNF128, RNF141, RPL37A, RPS24, RPS7, RPS9, RRAGD, RRP12, RTKN2, RUBCN, RUNX2, RYR1, S100A12, S100A4, S100A8, S100A9, SAMSN1, SAV1, SCG2, SDCBP, SEC14L1, SELE, SELL, SELP, SERTAD2, SETD7, SFXN3, SH2D6, SH3KBP1, SIGLEC1, SIGLEC10, SIGLEC14, SIGLEC5, SIGLEC6, SIGLEC7, SIGLEC8, SIGLEC9, SIK1, SIRPA, SIRPG, SIT1, SKAP1, SLA, SLAMF9, SLC15A3, SLC18A2, SLC25A37, SLC35B3, SLC6A4, SLC7A7, SMAD4, SMCO4, SNURF, SORL1, SOX5, SP100, SPCS3, SPIB, SPP1, SRA1, ST3GAL6, ST8SIA4, STAB1, STAC, STAP1, STAT5A, STAT5B, STEAP4, STX4, SYNM, TACSTD2, TAGAP, TAL1, TBX21, TCL1A, TEX264, TFEC, THBD, THUMPD2, TIGIT, TIMM13, TIPIN, TLR8, TLR9, TMBIM6, TMED2, TMPRSS3, TNFAIP2, TNFRSF10C, TNFRSF11A, TNFRSF17, TNFRSF1A, TNFRSF6B, TNFSF14, TNIP2, TOGARAM2, TOX4, TPK1, TRADD, TRAF1, TRAF3IP2, TRAT1, TREM1, TREM2, TREML1, TREML4, TRIB2, TSLP, TXNIP, TYRO3, UBA52, UBASH3A, UBD, ULBP1, UPK3A, UPP1, UQCRB, USP9Y, VCAM1, VIM, VNN1, VNN2, WIPF1, WNT5B, XPO6, XRCC6, YBX2, ZAP70, ZCCHC2, ZCRB1, ZEB2

Column: fgene-13-1051051.nxml--moduleGenes
Caption: a descending order, and filtered both MM, GS, and GS1 >0.8 as hub genes (**Table 1**)  20 Hub genesCD48ARHGAP9CD2CORO1ASH2D1ATBC1D10CCD3EHSCTCD3GCD247CD3DSLA2SIRPGCXCR3CD96GZMKCXCR6NKG7CD7CD8A
Genes (19): ARHGAP9, CD2, CD247, CD3D, CD3E, CD3G, CD48, CD7, CD8A, CD96, CORO1A, CXCR3, CXCR6, GZMK, NKG7, SH2D1A, SIRPG, SLA2, TBC1D10C
